Paper: PMC9960487
Gene lists read by software from the paper's tables and supplementary files (Rummagene). Names were converted to human gene symbols, whatever the organism studied; row order is not kept.

Column: 12935_2023_2877_MOESM1_ESM.docx-5-Unnamed_1
Caption: The chemical synthesis of DS-**1**  Additional file 1: Figure S1. Binding properties of DS-1594a·succinate. (A) Green sticks represent amino acid residues that form specific interactions (i.e., hydrogen bonds, π-π interactions, and CH-π interactions) with DS-1594a·succinate. (B) The magenta surface shows the solvent-accessible surface calculated from protein atoms within 5 Å from DS-1594a·succinate. DS1594a·succinate and Menin atoms are shown in yellow and green, respectively. The color scheme of the line and stick is the same as that in (A). Figure S2. Induction of differentiation and loss of cKit+ cells by the Menin-MLL1 inhibitor using MLL-AF9–evoked murine AML-like cells. (A) Representative microscopic images of MGG staining of MLL-AF9–evoked murine AML-like cells after 7 days of treatment with DMSO, DS-1594a·HCl (10, 20, 40 nM), or Ara-C (50, 100). (B) Based on the MGG staining images as indicated in (A), the cells were counted and classified into 5 differentiation categories (blast, myelocyte, metamyelocyte, banded neutrophil, neutrophil). (C) Representative images of FCM analysis with the indicated antibodies for MLL-AF9–evoked murine AML-like cells after 7 days of treatment with DMSO, DS-1594a·succinate (10, 20, and 40 nM), or Ara-C (50 and 100 nM). (D) RT‒qPCR was performed in MLL-AF9–evoked murine AML-like cells after treatment with DS-1594a·succinate (10, 20, 40 nM) or Ara-C (50, 100) for 7 days. The expression levels of Kit (Cd117), Itgam (Cd11b), and Ly6g were normalized to that of Actb and compared to those in the DMSO-treated controls (mean ± SD; n=3). (E) FCM analysis with the cKit antibody for MLL-AF9–evoked murine AML-like cells after 4 days of treatment with DMSO or DS-1594a·succinate (1.5, 4.6, 14 and 41 nM). The bars represent the mean ± SD; n=3. MGG, May-Grünwald-Giemsa; AML, acute myeloid leukemia; Ara-C, cytarabine; MLL, mixedlineage leukemia; APC, allophycocyanin; PE, phycoerythrin. Figure S3. Effect of the Menin-MLL1 inhibitor on the induction of CD11b+ differentiation and loss of CD34+/CD38- AML cells in MLL1-r+ AML patient-derived cells in vitro. Patient-derived primary AML cells (AML#8531, NCCHD010, and AML676) were treated for 7 days with DMSO, DS-1594a·succinate, or Ara-C at the indicated concentrations. Representative images of dot plots and histograms in FCM analysis with anti-human CD34/CD38 antibodies (A) and an anti-human CD11b antibody (B) are shown. (C) RT‒qPCR was performed in AML#8531 and AML676 cells after treatment with DS-1594a·succinate (30, 100, 300, nM) or Ara-C (30, 100) for 7 days. The expression levels of CD34 and ITGAM (CD11b) were normalized to that of ACTB and compared to those in the DMSO-treated controls (mean ± SD; n=3). hCD, human CD. Figure S4. Effect of the Menin-MLL1 inhibitor on the induction of differentiation and loss of potential LICs in NPM1c AML patient-derived cells in vitro. Patient-derived primary NPM1c AML cells (AML#7789, AML#7915, AML#7919) were treated for 7 days with the ind [...]
Genes (5): CD33 CD38 CD34 IL3RA CD14
